Paper: PMC11327137
Source: Rummagene, which extracts columns of genes from supplementary tables. Genes are given as human symbols even where the study used another organism, and not in the table's order.

Column: fped-12-1334610.nxml-Table_2-Gene; Table1.pdf-0-Gene
Genes (11): GALR3 RTN4R PROK2 GLI2 NIPBL KMT2A DSCAML1 CDK5 SEMA3A FGFR1 MAP1A
